Gene lists read by software from the paper's tables and supplementary files (Rummagene). Names were converted to human gene symbols, whatever the organism studied; row order is not kept.

Genes (47): FERMT3, GP1BB, CYCS, ABCG5, BLOC1S3, F5, F9, ETV6, ANKRD26, BLOC1S6, COL3A1, ARPC1B, GATA1, ABCC4, GP1BA, COL5A2, ENG, FGB, F13B, ACVRL1, FLI1, FYB1, FLNA, ABCG8, ANKRD18A, DIAPH1, FGA, ADRA2A, FGG, DTNBP1, AP3D1, F11, COL1A1, AP3B1, GFI1B, F7, ACTN1, ANO6, ADAMTS13, F8, F13A1, COL5A1, F2, F2R, ABCA1, F10, F2RL3
Column: HAE-27-e69-s001.docx-0-Gene
Caption: using an in silico 94‐gene panel including 63 platelet‐related and 31 non‐platelet‐related genes (Table **S1**)  Table S1  Click here for additional data file

Genes (47): STX11, HPS3, WAS, VWF, HPS1, PLA2G4A, TBXAS1, VIPAS39, PRKACG, TPM4, GP6, SLFN14, UNC13D, THPO, ITGA2B, P4HB, ITGA2, THBD, HOXA11, RUNX1, P2RY1, TBXA2R, LYST, HPS4, PLAU, STIM1, NBEA, ORAI1, MPIG6B, SRC, ITGB3, VPS33B, GP9, HPS6, P2RY12, IKZF5, TUBB1, SMAD4, MYH9, MPL, SERPINF2, PTGS1, NBEAL2, SERPINE1, STXBP2, HPS5, RASGRP2
Column: HAE-27-e69-s001.docx-0-Gene_1
Caption: using an in silico 94‐gene panel including 63 platelet‐related and 31 non‐platelet‐related genes (Table **S1**)  Table S1  Click here for additional data file

Paper: PMC7894344
